Gene lists read by software from the paper's tables and supplementary files (Rummagene). Names were converted to human gene symbols, whatever the organism studied; row order is not kept.

Genes (6): BCL2L11, GAPDH, ARHGAP24, PMAIP1, MDM2, BBC3
Column: 41420_2024_2119_MOESM1_ESM.docx-0-Gene

Paper: PMC11297958
